Gene lists read by software from the paper's tables and supplementary files (Rummagene). Names were converted to human gene symbols, whatever the organism studied; row order is not kept.

Genes (6): PDCD6IP TSG101 FLOT1 ANXA5 CD81 GOLGA2
Column: v1.xml-Table_3-Antibody

Paper: PMC12505222
